Paper: PMC6945759
Source: Rummagene, which extracts columns of genes from supplementary tables. Genes are given as human symbols even where the study used another organism, and not in the table's order.

Column: NIHMS1065548-supplement-Table_S1.xlsx-Sheet1-1_5
Caption: (661 upregulated and 1,061 downregulated) genes in CA/CA HSCs when compared with control HSCs (**Table S1**)
Genes (746): ABCG1 ABHD14B ABHD4 ABHD8 ABI2 ACADM ACCS ACOT1 ACOT11 ACOT7 ACVR2B ACY3 ADAM15 ADD3 ADGRG3 ADGRL4 ADNP ADSS1 AFDN AGAP1 AGPAT2 AHNAK AIP AKAP12 AKAP8L AKAP9 AKNA ALAS1 ALDH2 ALDH3A2 ALOX5AP ALPK3 ANAPC13 ANG ANKRD11 ANKRD28 ANKS1A ANO10 ANTKMT ANTXR2 ANXA11 ANXA2 ANXA3 ANXA5 ANXA6 APOBR APOE APPL2 ARHGAP18 ARHGAP25 ARHGAP30 ARHGAP32 ARHGAP4 ARHGAP45 ARHGEF18 ARHGEF3 ARHGEF6 ARID1B ARL11 ARMC3 ARMCX2 ARPC1B ARPP21 ARSB ASAH2 ASCC1 ATP13A2 ATP1B1 ATP2A3 AXL B3GNT8 BACH2 BAHCC1 BCKDHA BCL7A BCL9L BDH2 BFSP2 BGN BIN1 BLK BLNK BMAL1 BOK BRD3 C12orf57 C1QB C1QC CADPS2 CAMK1 CAMK2G CAMP CAPG CASK CAVIN3 CBX6 CCDC125 CCDC28B CCL4 CCND3 CCNG2 CD151 CD19 CD27 CD34 CD37 CD47 CD63 CD72 CD79B CD84 CD86 CD9 CD93 CDK19 CDK5R1 CDKN1C CDKN2D CEBPE CERS5 CHKA CHKB CHRNB1 CHST3 CITED2 CLDN15 CLDN5 CLEC2D CLK4 CLN6 CMTM7 CMTM8 CNN2 CNRIP1 COBLL1 COL4A1 COL4A2 CORO1A COTL1 COX6C CPLX2 CRACR2B CRYL1 CSAD CSF2RA CSNK1E CSRNP1 CSRP1 CSRP2 CST3 CST7 CTDSP2 CTDSPL CTNNAL1 CTSH CTSW CUX1 CXCL12 CXXC5 CYBA CYP27A1 CYP7B1 CYTH1 CYTH4 CYTIP DAB2IP DAP DBP DCXR DDB2 DDX17 DENND1C DENND3 DENND5A DEPDC1B DEPTOR DGKA DGKG DGUOK DHRS1 DHRS7 DLG3 DNMT3B DNTT DNTTIP1 DOCK11 DOCK6 DOK2 DOK3 DPM3 DPYSL2 DTNBP1 DUSP1 DUSP2 DUSP23 DUSP6 DUSP7 DYRK1B EBI3 EBPL EEIG1 EGFL7 EGR1 EIF4A2 ELANE ELF1 ELK3 EMCN EMP1 EPHX1 ESAM ETHE1 ETS1 EXOC6B EXTL2 F13A1 F2RL3 FAH FAHD2A FAM110A FBP1 FBXL12 FCGRT FCHO2 FCHSD2 FCRLA FHIP1B FHL1 FHOD1 FIS1 FKBP9 FLOT1 FMNL3 FNBP1 FNBP1L FOS FOSL2 FOXN3 FOXO1 FOXP1 FRMD6 FURIN FXYD5 FXYD6 G0S2 GAB1 GABARAP GALNT11 GANC GAPT GAS2L3 GATA2 GCNT2 GDI1 GFI1 GIGYF1 GIMAP1 GIMAP5 GIMAP6 GIMAP8 GIT2 GJB3 GLIPR1 GLRX GMFG GNAQ GP9 GPC1 GPR171 GPRASP1 GPRASP2 GPRC5B GPX3 GRB7 GRK2 GRK3 GRN GSTK1 GSTM1 GSTM2 GTPBP2 GUCY1A1 H1-10 H2AX H2AZ2 H3-3A HAAO HAGHL HBP1 HCST HDAC5 HDC HEMK2 HES6 HEXA HGF HHEX HINT2 HK3 HMGN3 HOXA5 HOXA7 HSD11B1 HSD17B11 HSD17B8 HSD3B2 HSD3B7 HYI ICA1 ID3 IDS IFI27 IFT81 IGF1R IGF2BP2 IGFBP4 IL12A IL15 IL16 IL3RA IL7R IMMP2L IMPDH1 ING4 INPP5A INPP5D IRAG2 IRAK1 IRF2 IRF2BP1 IRF4 ITGA2B ITM2A ITM2B ITPKB ITPR2 ITPRIP IVD JAKMIP1 JUN KCNIP3 KCNK12 KDM2A KIF1B KLC4 KLF6 KLHL6 KLK8 KMT2A KMT2C KMT2E KRT18 LAPTM4A LAPTM5 LAT2 LBH LGALS3 LGMN LMAN2L LMO2 LMO4 LMTK1 LPAR6 LRG1 LRRC1 LRRC49 LST1 LTB LTB4R LTBP3 LTC4S LXN LY9 LYL1 MACROD1 MACROH2A1 MAGED1 MAGED2 MAML2 MAN2B1 MANSC1 MAP2K5 MAP3K1 MAP3K14 MAP3K3 MAP4K2 MAPRE2 MARCKS MARVELD1 MAST3 MATK MBNL2 MC5R MCEE MCF2L MEF2C MEIS1 MEX3A MFGE8 MGAM MGRN1 MGST1 MGST2 MIB2 MICAL1 MLLT11 MMRN1 MMRN2 MOGAT2 MPL MPND MPRIP MPV17 MRC1 MSH5 MSI2 MSRB2 MTF2 MXD3 MXD4 MYADM MYL6 MYLK MYO1F MYO7A MYSM1 NAPSA NAV1 NAXE NCAM1 NCKAP1L NDN NEDD9 NFAT5 NFATC1 NFE2 NFIC NISCH NKG7 NKX2-3 NPC1 NR2F1 NR2F6 NRG1 NRGN NRM NRP1 NRROS NUCB1 OCRL OGFRL1 ORAI1 OSBPL9 OXCT1 P2RX1 P2RY14 P3H3 PAFAH1B3 PAFAH2 PAQR7 PARP6 PCP4L1 PDE1B PDE2A PDE4B PDLIM2 PDLIM7 PDRG1 PDZK1IP1 PEAR1 PECAM1 PFKFB4 PGLYRP1 PHF20 PIGX PIK3AP1 PIK3CG PIK3IP1 PIK3R1 PIP5K1B PJA2 PLA2G15 PLCB2 PLCG2 PLEC PLEKHA2 PLEKHG2 PLEKHG3 PLEKHO2 PLOD3 PLP2 PLPP3 PLXND1 POLD4 POU2AF1 POU2F1 PPIC PPP1R13B PPP1R9A PPP3CA PRG2 PRKACB PRKCB PRKCH PRKD2 PRKD3 PRKG1 PRMT2 PRTN3 PSAP PSTPIP1 PTEN PTP4A3 PTPN18 PTPRCAP PTPRS PXYLP1 PYGL RAB29 RAB2A RAB31 RAB3D RAB5B RABAC1 RAC2 RAG1 RAMP1 RAPSN RASA3 RASGRP2 RASGRP4 RASSF2 RASSF5 RBM4 RBM4B RBMS2 RBP1 RBPMS RCSD1 RDH12 RDM1 REEP3 RENBP REPIN1 RETREG1 RFTN2 RGL1 RGL2 RGS1 RGS7BP RHBDF1 RHBDL2 RHOB RHOBTB1 RHOBTB3 RHOF RIN3 RNASE12 RNASE4 RNASET2 RNF103 RNF130 RNF144A ROBO4 RPE RPL22 RPL3L RSPH1 RTL6 RXRB S100A1 S100A11 S100A13 S100A8 S100A9 SATB1 SBK1 SCARF1 SCNN1A SDC4 SDF2 SELENON SELENOP SELPLG SERPINF1 SERPINH1 SESN1 SETD1B SFT2D2 SGK1 SGSM1 SH2B1 SH3BGRL3 SH3BP2 SH3KBP1 SIRPA SIRT3 SIT1 SIX5 SLA SLC12A6 SLC15A2 SLC25A45 SLC38A2 SLC4A2 SLC50A1 SLCO3A1 SLCO4A1 SMAD3 SMARCA2 SMARCE1 SMO SMOX SMPDL3A SMTN SMTNL2 SNN SNX2 SNX6 SOCS2 SORT1 SOX4 SPARC SPECC1L SRGAP3 SRR SSH3 SSTR2 ST6GAL1 STAG3 STAMBPL1 STARD8 STAT4 STK4 STX5 STXBP4 SULT1A1 SUN2 SUPT3H TAMALIN TAX1BP3 TBC1D10C TBC1D2 TBC1D5 TBXA2R TBXAS1 TCEAL5 TCEAL9 TCF4 TCF7L2 TCN2 TDRKH TES TGFBI TGFBR2 THSD1 TIAM1 TIMP2 TIPE2 TK2 TLE6 TMED3 TMEM106C TMEM119 TMEM121 TMEM132E TMEM141 TMEM176A TMEM176B TMEM205 TMEM237 TMEM40 TMEM53 TMEM59 TMEM65 TMEM86A TMEM91 TMEM98 TMSB4X TMX4 TNFRSF13B TNFRSF21 TNFSF12-TNFSF13 TNFSF14 TNNI2 TNS3 TOP3B TPM4 TPRG1L TREML1 TRIM32 TRIM45 TSC22D3 TSPAN14 TSPAN6 TSPOAP1 TST TTC3 TTC7B TTYH3 TXNIP TYROBP UACA UBE2B UBE2E2 UBXN6 UCHL1 UGT1A10 UHRF2 UNC93B1 USP22 UVRAG VAT1 VAV1 VAV3 VEZF1 VGLL4 VILL VLDLR VPREB1 VPREB3 VPS13B WAS WBP1 WDR45 WFDC2 WSB1 WWC2 WWP2 YPEL3 YPEL5 YWHAB ZBTB24 ZDHHC8 ZER1 ZFAND3 ZFAND6 ZFHX2 ZFHX3 ZFP36 ZFP36L1 ZMYM3 ZNF219 ZNF260 ZNF512B ZYX

Column: NIHMS1065548-supplement-Table_S3.xlsx-Figure_4-Figure
Caption: was significantly downregulated in CA/CA HSCs but was enriched in control HSCs (Figure 4C; **Table S3**)
Genes (511): ABCE1 ACOT13 ACOX1 ACP1 ACTR3 ACYP1 ADCY9 ADGRG1 ADGRL4 ADPRH ADRB2 ADSL AFDN AHR ALG5 ANAPC1 ANGPT1 ANLN ANP32A ANXA5 APEX1 APLP2 ARHGEF5 ARIH2 ATP5F1A ATP5F1B ATP5F1C ATP5F1E ATP5IF1 ATP5MC3 ATP5MG ATP5MK ATP5PO BAG3 BANF1 BBS2 BCAP29 BCAS2 BCAS3 BCKDHB BCL2L11 BCL2L2 BCL6 BEX1 BGN BHLHE40 BIRC5 BLM BRD7 BTG1 BTG3 BUB1 BZW2 CACYBP CAD CADPS2 CAPZA1 CCL27 CCNA2 CCNB1 CCNB2 CCND3 CCNE2 CCNG1 CCNL2 CCT3 CCT8 CD14 CD48 CD53 CD5L CDC20 CDC6 CDH5 CDK4 CDKN1A CDKN1C CETN3 CFL2 CHAF1A CHEK1 CHKB CHRNB1 CISH CKAP2 CLCA1 CLDN5 CLK3 CLNS1A CLSTN1 COL4A2 COPE COPS5 COPS6 COPS7A COQ7 COX5B COX7A2 COX7B CPEB2 CRCP CREB3L2 CREM CRIM1 CSAD CSNK2A2 CTDSP1 CTF1 CTSF CTSH CTSL CYB5A CYBA CYCS CYP4B1 DBI DBT DCAF11 DDT DDX39A DDX3Y DDX6 DEF8 DGAT1 DGKA DHODH DICER1 DNAJB4 DNAJB6 DNAJB9 DNAJC2 DNAJC9 DST DTYMK DUSP1 DUSP11 EBP EBPL ECI1 ECT2 EHBP1 EIF1AY EIF2AK2 EIF5A ELOA ENG ENO2 EPHX1 EPOR ERH ESR1 ETF1 ETFA ETFB EZH1 F11R FBXL3 FBXO9 FGD5 FHL1 FKBP2 FKBP9 FLNB FMO5 FNBP1L FOS FOSB FOXO3 FSTL1 FYN GABARAPL1 GABBR1 GADD45B GALK1 GAR1 GART GATA2 GBP2 GHITM GLRX3 GMNN GNG11 GOT2 GRB10 GRHPR GRINA GRPEL1 GSTK1 GSTM1 GTF3A GTPBP2 GUCY1A1 H1-0 H2AZ1 HACD4 HACL2 HADHB HAT1 HCCS HDAC5 HMBS HNRNPA3 HNRNPAB HOXA2 HOXC4 HPRT1 HSD3B7 HSPA1A HSPD1 HSPE1 ICA1 ICAM1 IDH2 IDH3A IER2 IGF1R IGF2R IL18 IL18R1 IL1R1 IL1R2 IL6ST IRF3 IRF6 ITGA4 ITM2A IVD JAM3 KLF7 KLF9 KPNA2 LAMP2 LAPTM4A LGALS4 LGALS9 LIG1 LITAF LMAN2 LRCH2 LRP10 LSM3 LSM4 LSM8 M6PR MAD2L1 MAFG MAGED1 MAGED2 MAP1LC3A MAP2K3 MCL1 MCM2 MCM3 MCM4 MCM5 MEA1 MGAT1 MKI67 MLLT3 MNS1 MPL MRC1 MRE11 MRPL12 MRPL13 MRPL18 MRPL2 MRPL23 MRPL27 MRPL28 MRPL35 MRPL39 MRPL46 MRPL50 MRPL51 MRPS11 MRPS14 MRPS15 MRPS21 MRPS25 MRPS28 MTCH2 MTHFD2 MTX1 MTX2 MYO1H NANS NCEH1 NCF2 NCKAP1 NCOA4 NDEL1 NDN NDRG2 NDUFA5 NDUFA8 NDUFA9 NDUFAB1 NDUFB2 NDUFB5 NDUFB7 NDUFB8 NDUFB9 NDUFC1 NDUFS3 NDUFV1 NDUFV2 NEDD8 NES NFATC1 NMB NME1 NME2 NMT1 NOP53 NPHP1 NPM1 NR1I4 NR4A2 NRIP1 NUCB1 NUDT1 NUP43 NXF1 ODC1 OGT ORMDL3 P2RX4 P4HB PA2G4 PAFAH1B3 PALLD PARK7 PBX1 PCNA PDAP1 PDCD6IP PDK1 PFDN5 PGAM1 PGK1 PHF1 PHF5A PHYH PIK3R1 PKD1 PLAC8 PLAUR POLA1 POLD1 POLE2 POLR2E PPIB PPM1B PPP1R7 PRDM16 PRDM5 PRDX1 PRDX2 PRMT1 PRNP PROCR PRTN3 PSMA1 PSMA2 PSMA4 PSMA5 PSMA6 PSMA7 PSMB10 PSMB3 PSMB5 PSMB6 PSMB7 PSMC1 PSMC2 PSMC3 PSMD14 PSMG1 PTER PTGS1 PTPN21 PYGL QTRT2 RABAC1 RAD50 RAF1 RAN RANBP1 RBBP9 RBL1 RBM28 RBM3 RBP1 RFC4 RFC5 RIOK3 RNF167 RNF5 ROBO4 RPA3 RPS14 RPS6KA3 RRAD RRM1 RRM2 RUVBL1 RWDD1 RYK SDC2 SDHB SEC61B SEC61G SELENOP SET SF3A3 SFXN1 SGCE SGO1 SLC12A7 SLC25A5 SLC27A2 SLC35B1 SLC3A2 SLC41A1 SMARCA2 SNRK SNRPD1 SNRPD2 SNRPD3 SOAT1 SOCS3 SPIRE1 SRGAP2 SRM SRRM1 SSR1 SSR2 ST3GAL1 STAB1 STAT3 STAT4 STAT6 STOML2 STRAP STX5 SUCLG1 SYNCRIP SYNPO TACSTD2 TAL1 TARDBP TCOF1 TCP1 TEF TFDP1 TGFBI TGM2 THRA TIE1 TIMM17B TIMM23 TIMM8B TIMM9 TIMP3 TJP1 TK1 TKT TMEM14C TNFRSF1B TOB1 TOP2A TOR1B TRIM25 TRIP13 TRIP6 TRO TRPC6 TSC22D3 TSPAN32 TTK TUBB TUFT1 TXNIP TXNRD1 TYMS UAP1L1 UBE2V2 UCHL5 ULK1 ULK2 UPP1 UQCRFS1 UROD USP2 USP39 USP49 VAMP2 VCAM1 VLDLR VNN1 VRK1 WFDC2 WIF1 WIZ XBP1 XPO1 ZFP30 ZFP36L1 ZMYM6 ZYX

Column: NIHMS1065548-supplement-Table_S3.xlsx-Figure_5-Figure
Caption: was significantly downregulated in CA/CA HSCs but was enriched in control HSCs (Figure 4C; **Table S3**)
Genes (330): ABCB4 ABCB6 ABCG2 ABCG4 ACHE ACIN1 ACKR1 ACP5 ACSL6 ADAMTS3 ADAR ADD1 ADD2 ADIPOR1 AGPAT4 AHSP ALAD ALAS2 ALDH1L1 ALDH6A1 ALMS1 AMPD3 ANK1 APOL2 AQP1 AQP3 ARL2BP ASB17 ASNS ATG4A ATP1B2 ATP5IF1 ATP6V0A1 AURKA AURKB BACH1 BCAM BLVRA BLVRB BMP2K BMP4 BNIP3L BPGM BSG BTG2 BTRC BUB1 C3 CAMSAP2 CAP1 CASP3 CAST CAT CCDC28A CCDC68 CCNB1 CCND3 CCNE1 CCNE2 CD36 CD48 CD74 CDC25C CDC27 CDR2 CENPI CITED4 CKAP2L CLCN3 CLDN10 CNR2 COL5A1 COX6A2 CP CPOX CRIP2 CSRP3 CTH CTNS CTSB CTSE CXCL10 CXCL9 CYTH3 DAAM1 DAPK2 DDAH1 DEPDC1 DEPDC1B DHH DIRAS2 DNASE2 DYRK3 E2F2 E2F8 EHD3 EIF2AK1 ELL2 EMILIN2 ENDOD1 EPAS1 EPHX2 EPO EPOR ERMAP ESCO2 ESPL1 EZH1 F2RL2 FBXO34 FBXO7 FBXO9 FECH FLVCR1 FN3K FOXJ2 FOXO3 FTCD GADD45A GADD45G GAPVD1 GATA1 GATA3 GATM GBP2 GCLC GCLM GCSAM GDE1 GDF3 GFI1B GLRX5 GMPS GNA12 GNA14 GOLT1B GP1BB GPR84 GYPA GYPC H1-0 H4C3 HAGH HBQ1 HCLS1 HDGF HEBP1 HMBS HMMR HOMER2 HPN HTATIP2 HTRA2 ICAM4 IFI30 IGSF3 IKZF1 ISCA1 ISG20 ITGA8 JAK2 JAK3 KAT2B KCNJ5 KDM7A KEL KIF11 KIF20A KIF2C KIFC1 KIT KLF1 KLF3 LAMP2 LCN2 LMNA LMO2 LPIN2 LRP10 LSM2 LTBP1 LY6S LYN MAP2K3 MARK3 MBOAT2 MC2R MFHAS1 MGST3 MINPP1 MKRN1 MMP14 MNS1 MOCOS MOSPD1 MPP1 MS4A2 MXI1 MYL4 NARF NCOA4 NEIL3 NEK2 NEK7 NES NFE2 NFE2L1 NFKBIA NIPA1 NNT NR3C1 NUDT4 OPTN OSBP2 P2RY1 P4HA2 PAQR9 PARVB PDIA2 PDZK1IP1 PFN1 PGLS PICALM PIGQ PKNOX1 PLCB1 PLK1 PLXDC1 POLH PPOX PPP2R5B PRCC PRDX2 PSMD9 PTGER2 PTPN2 RAD23A RANBP10 RAP1GAP RBM38 RBM5 RCL1 RCOR1 RGS10 RHAG RHD RIOK3 RNF123 RNF19A RPS14 RPS19 RRAGA SAMD14 SAXO6 SCIN SDCBP SEC14L1 SERPINE2 SFXN1 SGO2 SH2D4A SH3TC2 SIDT2 SLC10A3 SLC11A2 SLC22A4 SLC25A37 SLC25A38 SLC26A1 SLC29A1 SLC2A1 SLC2A6 SLC30A1 SLC30A10 SLC35D3 SLC38A5 SLC39A4 SLC45A3 SLC4A1 SLC66A2 SLC6A8 SLC6A9 SLC7A11 SMAD5 SMOX SMPDL3B SNCA SOX6 SP3 SPAG5 SPHK1 SSX2IP ST3GAL5 ST8SIA6 SUSD2 SYNJ1 TAL1 TCEA1 TESC TFDP2 TFRC THRA THY1 TLCD4 TMCC2 TMEM14C TMEM9B TNFAIP2 TNRC6B TNS1 TOP1 TRAK2 TRIM10 TRIM58 TSPAN33 TSPAN5 TSPAN8 TSPO2 TTYH2 TYR UBAC1 UCP2 UGCG UROD UROS USP15 VEZF1 XK XPO7 YPEL5

Column: NIHMS1065548-supplement-Table_S3.xlsx-Figures_4_5-Figure
Caption: was significantly downregulated in CA/CA HSCs but was enriched in control HSCs (Figure 4C; **Table S3**)
Genes (814): ABCB4 ABCB6 ABCE1 ABCG2 ABCG4 ACHE ACIN1 ACKR1 ACOT13 ACOX1 ACP1 ACP5 ACSL6 ACTR3 ACYP1 ADAMTS3 ADAR ADCY9 ADD1 ADD2 ADGRG1 ADGRL4 ADIPOR1 ADPRH ADRB2 ADSL AFDN AGPAT4 AHR AHSP ALAD ALAS2 ALDH1L1 ALDH6A1 ALG5 ALMS1 AMPD3 ANAPC1 ANGPT1 ANK1 ANLN ANP32A ANXA5 APEX1 APLP2 APOL2 AQP1 AQP3 ARHGEF5 ARIH2 ARL2BP ASB17 ASNS ATG4A ATP1B2 ATP5F1A ATP5F1B ATP5F1C ATP5F1E ATP5IF1 ATP5MC3 ATP5MG ATP5MK ATP5PO ATP6V0A1 AURKA AURKB BACH1 BAG3 BANF1 BBS2 BCAM BCAP29 BCAS2 BCAS3 BCKDHB BCL2L11 BCL2L2 BCL6 BEX1 BGN BHLHE40 BIRC5 BLM BLVRA BLVRB BMP2K BMP4 BNIP3L BPGM BRD7 BSG BTG1 BTG2 BTG3 BTRC BUB1 BZW2 C3 CACYBP CAD CADPS2 CAMSAP2 CAP1 CAPZA1 CASP3 CAST CAT CCDC28A CCDC68 CCL27 CCNA2 CCNB1 CCNB2 CCND3 CCNE1 CCNE2 CCNG1 CCNL2 CCT3 CCT8 CD14 CD36 CD48 CD53 CD5L CD74 CDC20 CDC25C CDC27 CDC6 CDH5 CDK4 CDKN1A CDKN1C CDR2 CENPI CETN3 CFL2 CHAF1A CHEK1 CHKB CHRNB1 CISH CITED4 CKAP2 CKAP2L CLCA1 CLCN3 CLDN10 CLDN5 CLK3 CLNS1A CLSTN1 CNR2 COL4A2 COL5A1 COPE COPS5 COPS6 COPS7A COQ7 COX5B COX6A2 COX7A2 COX7B CP CPEB2 CPOX CRCP CREB3L2 CREM CRIM1 CRIP2 CSAD CSNK2A2 CSRP3 CTDSP1 CTF1 CTH CTNS CTSB CTSE CTSF CTSH CTSL CXCL10 CXCL9 CYB5A CYBA CYCS CYP4B1 CYTH3 DAAM1 DAPK2 DBI DBT DCAF11 DDAH1 DDT DDX39A DDX3Y DDX6 DEF8 DEPDC1 DEPDC1B DGAT1 DGKA DHH DHODH DICER1 DIRAS2 DNAJB4 DNAJB6 DNAJB9 DNAJC2 DNAJC9 DNASE2 DST DTYMK DUSP1 DUSP11 DYRK3 E2F2 E2F8 EBP EBPL ECI1 ECT2 EHBP1 EHD3 EIF1AY EIF2AK1 EIF2AK2 EIF5A ELL2 ELOA EMILIN2 ENDOD1 ENG ENO2 EPAS1 EPHX1 EPHX2 EPO EPOR ERH ERMAP ESCO2 ESPL1 ESR1 ETF1 ETFA ETFB EZH1 F11R F2RL2 FBXL3 FBXO34 FBXO7 FBXO9 FECH FGD5 FHL1 FKBP2 FKBP9 FLNB FLVCR1 FMO5 FN3K FNBP1L FOS FOSB FOXJ2 FOXO3 FSTL1 FTCD FYN GABARAPL1 GABBR1 GADD45A GADD45B GADD45G GALK1 GAPVD1 GAR1 GART GATA1 GATA2 GATA3 GATM GBP2 GCLC GCLM GCSAM GDE1 GDF3 GFI1B GHITM GLRX3 GLRX5 GMNN GMPS GNA12 GNA14 GNG11 GOLT1B GOT2 GP1BB GPR84 GRB10 GRHPR GRINA GRPEL1 GSTK1 GSTM1 GTF3A GTPBP2 GUCY1A1 GYPA GYPC H1-0 H2AZ1 H4C3 HACD4 HACL2 HADHB HAGH HAT1 HBQ1 HCCS HCLS1 HDAC5 HDGF HEBP1 HMBS HMMR HNRNPA3 HNRNPAB HOMER2 HOXA2 HOXC4 HPN HPRT1 HSD3B7 HSPA1A HSPD1 HSPE1 HTATIP2 HTRA2 ICA1 ICAM1 ICAM4 IDH2 IDH3A IER2 IFI30 IGF1R IGF2R IGSF3 IKZF1 IL18 IL18R1 IL1R1 IL1R2 IL6ST IRF3 IRF6 ISCA1 ISG20 ITGA4 ITGA8 ITM2A IVD JAK2 JAK3 JAM3 KAT2B KCNJ5 KDM7A KEL KIF11 KIF20A KIF2C KIFC1 KIT KLF1 KLF3 KLF7 KLF9 KPNA2 LAMP2 LAPTM4A LCN2 LGALS4 LGALS9 LIG1 LITAF LMAN2 LMNA LMO2 LPIN2 LRCH2 LRP10 LSM2 LSM3 LSM4 LSM8 LTBP1 LY6S LYN M6PR MAD2L1 MAFG MAGED1 MAGED2 MAP1LC3A MAP2K3 MARK3 MBOAT2 MC2R MCL1 MCM2 MCM3 MCM4 MCM5 MEA1 MFHAS1 MGAT1 MGST3 MINPP1 MKI67 MKRN1 MLLT3 MMP14 MNS1 MOCOS MOSPD1 MPL MPP1 MRC1 MRE11 MRPL12 MRPL13 MRPL18 MRPL2 MRPL23 MRPL27 MRPL28 MRPL35 MRPL39 MRPL46 MRPL50 MRPL51 MRPS11 MRPS14 MRPS15 MRPS21 MRPS25 MRPS28 MS4A2 MTCH2 MTHFD2 MTX1 MTX2 MXI1 MYL4 MYO1H NANS NARF NCEH1 NCF2 NCKAP1 NCOA4 NDEL1 NDN NDRG2 NDUFA5 NDUFA8 NDUFA9 NDUFAB1 NDUFB2 NDUFB5 NDUFB7 NDUFB8 NDUFB9 NDUFC1 NDUFS3 NDUFV1 NDUFV2 NEDD8 NEIL3 NEK2 NEK7 NES NFATC1 NFE2 NFE2L1 NFKBIA NIPA1 NMB NME1 NME2 NMT1 NNT NOP53 NPHP1 NPM1 NR1I4 NR3C1 NR4A2 NRIP1 NUCB1 NUDT1 NUDT4 NUP43 NXF1 ODC1 OGT OPTN ORMDL3 OSBP2 P2RX4 P2RY1 P4HA2 P4HB PA2G4 PAFAH1B3 PALLD PAQR9 PARK7 PARVB PBX1 PCNA PDAP1 PDCD6IP PDIA2 PDK1 PDZK1IP1 PFDN5 PFN1 PGAM1 PGK1 PGLS PHF1 PHF5A PHYH PICALM PIGQ PIK3R1 PKD1 PKNOX1 PLAC8 PLAUR PLCB1 PLK1 PLXDC1 POLA1 POLD1 POLE2 POLH POLR2E PPIB PPM1B PPOX PPP1R7 PPP2R5B PRCC PRDM16 PRDM5 PRDX1 PRDX2 PRMT1 PRNP PROCR PRTN3 PSMA1 PSMA2 PSMA4 PSMA5 PSMA6 PSMA7 PSMB10 PSMB3 PSMB5 PSMB6 PSMB7 PSMC1 PSMC2 PSMC3 PSMD14 PSMD9 PSMG1 PTER PTGER2 PTGS1 PTPN2 PTPN21 PYGL QTRT2 RABAC1 RAD23A RAD50 RAF1 RAN RANBP1 RANBP10 RAP1GAP RBBP9 RBL1 RBM28 RBM3 RBM38 RBM5 RBP1 RCL1 RCOR1 RFC4 RFC5 RGS10 RHAG RHD RIOK3 RNF123 RNF167 RNF19A RNF5 ROBO4 RPA3 RPS14 RPS19 RPS6KA3 RRAD RRAGA RRM1 RRM2 RUVBL1 RWDD1 RYK SAMD14 SAXO6 SCIN SDC2 SDCBP SDHB SEC14L1 SEC61B SEC61G SELENOP SERPINE2 SET SF3A3 SFXN1 SGCE SGO1 SGO2 SH2D4A SH3TC2 SIDT2 SLC10A3 SLC11A2 SLC12A7 SLC22A4 SLC25A37 SLC25A38 SLC25A5 SLC26A1 SLC27A2 SLC29A1 SLC2A1 SLC2A6 SLC30A1 SLC30A10 SLC35B1 SLC35D3 SLC38A5 SLC39A4 SLC3A2 SLC41A1 SLC45A3 SLC4A1 SLC66A2 SLC6A8 SLC6A9 SLC7A11 SMAD5 SMARCA2 SMOX SMPDL3B SNCA SNRK SNRPD1 SNRPD2 SNRPD3 SOAT1 SOCS3 SOX6 SP3 SPAG5 SPHK1 SPIRE1 SRGAP2 SRM SRRM1 SSR1 SSR2 SSX2IP ST3GAL1 ST3GAL5 ST8SIA6 STAB1 STAT3 STAT4 STAT6 STOML2 STRAP STX5 SUCLG1 SUSD2 SYNCRIP SYNJ1 SYNPO TACSTD2 TAL1 TARDBP TCEA1 TCOF1 TCP1 TEF TESC TFDP1 TFDP2 TFRC TGFBI TGM2 THRA THY1 TIE1 TIMM17B TIMM23 TIMM8B TIMM9 TIMP3 TJP1 TK1 TKT TLCD4 TMCC2 TMEM14C TMEM9B TNFAIP2 TNFRSF1B TNRC6B TNS1 TOB1 TOP1 TOP2A TOR1B TRAK2 TRIM10 TRIM25 TRIM58 TRIP13 TRIP6 TRO TRPC6 TSC22D3 TSPAN32 TSPAN33 TSPAN5 TSPAN8 TSPO2 TTK TTYH2 TUBB TUFT1 TXNIP TXNRD1 TYMS TYR UAP1L1 UBAC1 UBE2V2 UCHL5 UCP2 UGCG ULK1 ULK2 UPP1 UQCRFS1 UROD UROS USP15 USP2 USP39 USP49 VAMP2 VCAM1 VEZF1 VLDLR VNN1 VRK1 WFDC2 WIF1 WIZ XBP1 XK XPO1 XPO7 YPEL5 ZFP30 ZFP36L1 ZMYM6 ZYX

Column: NIHMS1065548-supplement-Table_S3.xlsx-Figure_4C-E-Figure
Caption: was significantly downregulated in CA/CA HSCs but was enriched in control HSCs (Figure 4C; **Table S3**)
Genes (245): ACOX1 ADCY9 ADGRG1 ADRB2 AFDN AHR ANGPT1 ANXA5 APLP2 ARHGEF5 ARIH2 BAG3 BBS2 BCAS3 BCKDHB BCL2L11 BCL2L2 BCL6 BEX1 BGN BHLHE40 BTG1 BTG3 CADPS2 CCL27 CCND3 CCNG1 CCNL2 CD14 CD53 CDH5 CDKN1A CDKN1C CFL2 CHKB CHRNB1 CISH CLCA1 CLDN5 CLK3 CLSTN1 COL4A2 CPEB2 CREB3L2 CREM CRIM1 CSAD CSNK2A2 CTDSP1 CTF1 CTSF CTSH CTSL CYB5A CYP4B1 DCAF11 DDT DDX3Y DDX6 DEF8 DGAT1 DGKA DHODH DICER1 DNAJB4 DNAJB6 DNAJB9 DST DUSP1 DUSP11 EHBP1 EIF2AK2 ELOA ENG ENO2 EPHX1 ESR1 EZH1 F11R FBXL3 FBXO9 FGD5 FHL1 FKBP9 FMO5 FNBP1L FOS FOSB FOXO3 FSTL1 FYN GABARAPL1 GABBR1 GADD45B GATA2 GBP2 GNG11 GRB10 GRINA GSTK1 GSTM1 GTPBP2 GUCY1A1 H1-0 HACD4 HACL2 HCCS HDAC5 HSD3B7 HSPA1A ICA1 ICAM1 IER2 IGF1R IGF2R IL18 IL18R1 IL1R1 IL1R2 IL6ST IRF3 IRF6 ITM2A IVD JAM3 KLF7 KLF9 LAMP2 LAPTM4A LGALS4 LITAF LRCH2 LRP10 M6PR MAFG MAGED1 MAGED2 MAP1LC3A MAP2K3 MCL1 MLLT3 MPL MRC1 MYO1H NCEH1 NCF2 NCKAP1 NCOA4 NDEL1 NDN NDRG2 NES NFATC1 NOP53 NPHP1 NR1I4 NR4A2 NRIP1 NXF1 OGT ORMDL3 P2RX4 PALLD PBX1 PDK1 PFDN5 PHF1 PHYH PIK3R1 PKD1 PLAUR PPM1B PRDM16 PRDM5 PRNP PROCR PTGS1 PTPN21 PYGL RABAC1 RAF1 RBBP9 RBP1 RIOK3 RNF167 ROBO4 RPS14 RRAD RYK SDC2 SELENOP SGCE SLC12A7 SLC3A2 SLC41A1 SMARCA2 SNRK SOAT1 SOCS3 SPIRE1 SRGAP2 SRRM1 ST3GAL1 STAB1 STAT3 STAT4 STAT6 STX5 SYNPO TACSTD2 TAL1 TEF TGFBI TGM2 THRA TIE1 TIMP3 TNFRSF1B TOB1 TOR1B TRIM25 TRIP6 TRO TRPC6 TSC22D3 TSPAN32 TUFT1 TXNIP TXNRD1 ULK1 ULK2 UPP1 USP2 USP39 USP49 VAMP2 VCAM1 VLDLR VNN1 WFDC2 XBP1 ZFP30 ZFP36L1 ZMYM6 ZYX

Column: NIHMS1065548-supplement-Table_S3.xlsx-Figure_4F-H-Figure
Caption: was significantly downregulated in CA/CA HSCs but was enriched in control HSCs (Figure 4C; **Table S3**)
Genes (268): ABCE1 ACOT13 ACP1 ACTR3 ACYP1 ADGRL4 ADPRH ADSL ALG5 ANAPC1 ANLN ANP32A APEX1 ATP5F1A ATP5F1B ATP5F1C ATP5F1E ATP5IF1 ATP5MC3 ATP5MG ATP5MK ATP5PO BANF1 BCAP29 BCAS2 BIRC5 BLM BRD7 BUB1 BZW2 CACYBP CAD CAPZA1 CCNA2 CCNB1 CCNB2 CCNE2 CCT3 CCT8 CD48 CD5L CDC20 CDC6 CDK4 CETN3 CHAF1A CHEK1 CKAP2 CLNS1A COPE COPS5 COPS6 COPS7A COQ7 COX5B COX7A2 COX7B CRCP CYBA CYCS DBI DBT DDX39A DHODH DNAJC2 DNAJC9 DTYMK EBP EBPL ECI1 ECT2 EIF1AY EIF5A EPOR ERH ETF1 ETFA ETFB FKBP2 FLNB GALK1 GAR1 GART GHITM GLRX3 GMNN GOT2 GRHPR GRPEL1 GTF3A H2AZ1 HADHB HAT1 HMBS HNRNPA3 HNRNPAB HOXA2 HOXC4 HPRT1 HSPD1 HSPE1 IDH2 IDH3A ITGA4 KPNA2 LGALS9 LIG1 LMAN2 LSM3 LSM4 LSM8 MAD2L1 MCM2 MCM3 MCM4 MCM5 MEA1 MGAT1 MKI67 MNS1 MRE11 MRPL12 MRPL13 MRPL18 MRPL2 MRPL23 MRPL27 MRPL28 MRPL35 MRPL39 MRPL46 MRPL50 MRPL51 MRPS11 MRPS14 MRPS15 MRPS21 MRPS25 MRPS28 MTCH2 MTHFD2 MTX1 MTX2 NANS NDUFA5 NDUFA8 NDUFA9 NDUFAB1 NDUFB2 NDUFB5 NDUFB7 NDUFB8 NDUFB9 NDUFC1 NDUFS3 NDUFV1 NDUFV2 NEDD8 NES NMB NME1 NME2 NMT1 NPM1 NUCB1 NUDT1 NUP43 ODC1 P4HB PA2G4 PAFAH1B3 PARK7 PCNA PDAP1 PDCD6IP PGAM1 PGK1 PHF5A PLAC8 POLA1 POLD1 POLE2 POLR2E PPIB PPP1R7 PRDX1 PRDX2 PRMT1 PRTN3 PSMA1 PSMA2 PSMA4 PSMA5 PSMA6 PSMA7 PSMB10 PSMB3 PSMB5 PSMB6 PSMB7 PSMC1 PSMC2 PSMC3 PSMD14 PSMG1 PTER QTRT2 RAD50 RAN RANBP1 RBL1 RBM28 RBM3 RFC4 RFC5 RNF5 RPA3 RPS6KA3 RRM1 RRM2 RUVBL1 RWDD1 SDHB SEC61B SEC61G SET SF3A3 SFXN1 SGO1 SLC25A5 SLC27A2 SLC35B1 SNRPD1 SNRPD2 SNRPD3 SRM SSR1 SSR2 STOML2 STRAP SUCLG1 SYNCRIP TARDBP TCOF1 TCP1 TFDP1 TIMM17B TIMM23 TIMM8B TIMM9 TJP1 TK1 TKT TMEM14C TOP2A TRIP13 TTK TUBB TYMS UAP1L1 UBE2V2 UCHL5 UQCRFS1 UROD VRK1 WIF1 WIZ XPO1

Column: NIHMS1065548-supplement-Table_S3.xlsx-Figure_5A_B_H_I-Figure
Caption: was significantly downregulated in CA/CA HSCs but was enriched in control HSCs (Figure 4C; **Table S3**)
Genes (292): ABCB6 ABCG2 ACHE ACIN1 ACKR1 ACP5 ACSL6 ADAMTS3 ADAR ADD1 ADD2 ADIPOR1 AGPAT4 ALAD ALAS2 ALDH1L1 ALDH6A1 ALMS1 ANK1 APOL2 AQP1 AQP3 ARL2BP ASB17 ASNS ATG4A ATP1B2 ATP5IF1 ATP6V0A1 AURKA AURKB BACH1 BCAM BLVRA BLVRB BMP2K BMP4 BNIP3L BPGM BSG BTG2 BTRC BUB1 C3 CAMSAP2 CAP1 CASP3 CAST CAT CCDC28A CCDC68 CCNB1 CCND3 CCNE1 CCNE2 CD36 CD48 CDC25C CDC27 CDR2 CENPI CITED4 CKAP2L CLCN3 CNR2 COL5A1 CPOX CSRP3 CTH CTNS CTSB CTSE DAAM1 DAPK2 DEPDC1 DEPDC1B DIRAS2 DNASE2 DYRK3 E2F2 E2F8 EIF2AK1 ELL2 EMILIN2 ENDOD1 EPAS1 EPHX2 EPO EPOR ERMAP ESCO2 ESPL1 EZH1 F2RL2 FBXO34 FBXO7 FBXO9 FECH FLVCR1 FN3K FOXJ2 FOXO3 FTCD GADD45A GAPVD1 GATA1 GATA3 GATM GCLC GCLM GCSAM GDE1 GLRX5 GMPS GNA12 GNA14 GOLT1B GP1BB GYPA GYPC H1-0 H4C3 HAGH HBQ1 HCLS1 HDGF HEBP1 HMBS HMMR HOMER2 HPN HTATIP2 HTRA2 ICAM4 IGSF3 IKZF1 ISCA1 ITGA8 JAK2 JAK3 KAT2B KCNJ5 KDM7A KEL KIF11 KIF20A KIF2C KIFC1 KIT KLF1 KLF3 LAMP2 LCN2 LMO2 LPIN2 LRP10 LSM2 LTBP1 LYN MAP2K3 MARK3 MBOAT2 MC2R MFHAS1 MGST3 MINPP1 MKRN1 MNS1 MOCOS MOSPD1 MPP1 MS4A2 MXI1 MYL4 NARF NCOA4 NEIL3 NEK2 NEK7 NES NFE2 NFE2L1 NNT NR3C1 NUDT4 OPTN OSBP2 P2RY1 P4HA2 PAQR9 PARVB PDIA2 PDZK1IP1 PFN1 PGLS PICALM PIGQ PKNOX1 PLCB1 PLK1 PLXDC1 POLH PPOX PPP2R5B PRCC PRDX2 PSMD9 PTGER2 PTPN2 RAD23A RANBP10 RAP1GAP RBM38 RBM5 RCL1 RCOR1 RGS10 RHAG RHD RIOK3 RNF123 RNF19A RPS14 RPS19 RRAGA SAXO6 SCIN SDCBP SEC14L1 SERPINE2 SFXN1 SGO2 SH2D4A SH3TC2 SIDT2 SLC10A3 SLC11A2 SLC22A4 SLC25A37 SLC25A38 SLC26A1 SLC29A1 SLC2A1 SLC30A1 SLC30A10 SLC35D3 SLC38A5 SLC45A3 SLC4A1 SLC66A2 SLC6A8 SLC6A9 SLC7A11 SMAD5 SMOX SNCA SOX6 SP3 SPAG5 SPHK1 ST8SIA6 SYNJ1 TAL1 TCEA1 TFDP2 TFRC THRA TLCD4 TMCC2 TMEM14C TMEM9B TNRC6B TNS1 TOP1 TRAK2 TRIM10 TRIM58 TSPAN5 TSPAN8 TSPO2 TTYH2 TYR UBAC1 UCP2 UGCG UROD UROS USP15 VEZF1 XK XPO7 YPEL5

Column: NIHMS1065548-supplement-Table_S3.xlsx-Figure_5C_D_E_F_G-Figure
Caption: was significantly downregulated in CA/CA HSCs but was enriched in control HSCs (Figure 4C; **Table S3**)
Genes (64): ABCB4 ABCG4 ADD2 AHSP ALAD AMPD3 ANK1 AQP1 ASNS ATP1B2 BLVRB CD74 CDR2 CITED4 CLDN10 COL5A1 COX6A2 CP CRIP2 CXCL10 CXCL9 CYTH3 DDAH1 DHH EHD3 EMILIN2 EPHX2 EPOR ERMAP GADD45G GATA1 GBP2 GCLM GDF3 GFI1B GPR84 HPN ICAM4 IFI30 ISG20 KEL KLF1 LCN2 LMNA LY6S MMP14 NES NFKBIA NIPA1 RHAG SAMD14 SLC2A6 SLC38A5 SLC39A4 SMPDL3B SSX2IP ST3GAL5 SUSD2 TESC THY1 TLCD4 TNFAIP2 TSPAN33 TSPO2
